Paper: PMC5661475
Source: Rummagene, which extracts columns of genes from supplementary tables. Genes are given as human symbols even where the study used another organism, and not in the table's order.

Column: ott-10-5115.nxml--Gene_ID; ott-10-5115.nxml--mRNA
Caption: 153 upregulated genes, were identified between siSIRT7-treated and NC-treated cells (Figure 2C; p<0.05), and **Table 1**  Top 20 differentially expressed of mRNAsFKBP9RNF168GPR176TXNIPH2AFJMTX3P3H2DNAJC5NEK6BST2SERPINB9TMEM64UHMK1ALDH1A2LATS1ACLYKIF11USP1ZNF367CXCL1
Genes (20): ACLY, MTX3, FKBP9, NEK6, TMEM64, CXCL1, KIF11, P3H2, LATS1, BST2, UHMK1, DNAJC5, ALDH1A2, ZNF367, GPR176, SERPINB9, RNF168, USP1, H2AJ, TXNIP
